Paper: PMC9792166
Source: Rummagene, which extracts columns of genes from supplementary tables. Genes are given as human symbols even where the study used another organism, and not in the table's order.

Column: DataSheet_2.xlsx-Variants_detected_in_FFPE-Hugo_Symbol
Caption: Click here for additional data file
Genes (92): ACVR2A AFF3 AKT1 ALK AMER1 APC AR ARID1A ARID1B ARID2 ATM ATR AXIN1 BCOR BRAF BRCA1 BRCA2 CAMTA1 CASP8 CDH1 CREBBP CTNNB1 DDR2 DICER1 DNMT3A EGFR EP300 ERBB2 ERBB3 ERBB4 ERCC2 ESR1 FAT1 FAT4 FBXW7 FGFR3 FOXA1 FOXP1 GATA3 GNAS GPC3 GPHN GRIN2A HLA-A IDH1 KDM6A KEAP1 KMT2A KMT2C KMT2D KRAS LRP1B MAP3K1 MET NCOR1 NCOR2 NF1 NFE2L2 NOTCH1 NOTCH2 NRAS NSD1 NTRK3 PDE4DIP PIK3CA PIK3R1 PREX2 PTEN PTPN13 PTPRB PTPRT RAD51B RB1 RBM10 RNF213 RNF43 RSPO2 SETD2 SMAD4 SMARCA4 SPOP STAG2 STK11 TBX3 TCF7L2 TP53 TRRAP TSC1 TSC2 TSHR ZFHX3 ZNF521

Column: DataSheet_2.xlsx-Variants_detected_in_cfDNA-Genes
Caption: Click here for additional data file
Genes (66): ACVR2A AKT1 AMER1 APC AR ARID1A ARID1B ARID2 ATM ATR BRAF BRCA1 BRCA2 CAMTA1 CASP8 CREBBP CTNNB1 DICER1 EP300 ERBB2 ERBB3 ERBB4 ESR1 FAT1 FAT4 FBXW7 FGFR3 FOXA1 FOXP1 GPHN IDH1 KMT2C KMT2D KRAS LRP1B MAP3K1 NCOR1 NCOR2 NF1 NFE2L2 NOTCH1 NOTCH2 NRAS NSD1 NTRK3 PIK3CA PIK3R1 PREX2 PTEN PTPN13 PTPRT RBM10 RNF43 SETD2 SF3B1 SMAD4 SMARCA4 STAG2 STK11 TCF7L2 TP53 TRRAP TSC1 TSC2 ZFHX3 ZNF521
